Paper: PMC12047514
Gene lists read by software from the paper's tables and supplementary files (Rummagene). Names were converted to human gene symbols, whatever the organism studied; row order is not kept.

Column: mmc2.xlsx-Sheet1-Unnamed_0
Genes (5): TNF IL10 MRC1 CD86 IL6
